Paper: PMC9417999
Source: Rummagene, which extracts columns of genes from supplementary tables. Genes are given as human symbols even where the study used another organism, and not in the table's order.

Column: 41375_2022_Article_1656.nxml--Trial_ID
Caption: in 7 analyses, whereas Model A only outperformed Model B in one case (Table **2**)  Comparison of models for CLL subpopulation kineticsModel AK2K3K4K5K9K10K6K7K8
Genes (6): KRT10, KRT3, KRT4, KRT5, KRT7, KRT9
